Source: Rummagene, which extracts columns of genes from supplementary tables. Genes are given as human symbols even where the study used another organism, and not in the table's order.

Genes (12): ADGRV1, CDH23, GJB6, LOXHD1, MYO15A, OTOA, POU3F4, STRC, TMC1, TNC, TRIOBP, USH2A
Column: 12920_2022_Article_1158.nxml--Gene
Caption: of the novel variants were categorized as “pathogenic”, and 8 were “likely pathogenic” (Table **3**)  Pathogenicity analysis of novel variantsCDH23GJB6GPR98LOXHD1MYO15AOTOAPOU3F4STRCTMC1TNCTRIOBPUSH2A

Paper: PMC8781451
